Paper: PMC6992617
Source: Rummagene, which extracts columns of genes from supplementary tables. Genes are given as human symbols even where the study used another organism, and not in the table's order.

Column: 41467_2019_14036_MOESM4_ESM.xls-Sheet1-Unnamed_3
Caption: variations on chromosome 7 in both lower grade glioma (LGG) and GBM (Supplementary Fig. **1**)  Supplementary Data 1
Genes (134): ABL1, ABL2, AKT1, AKT2, AKT3, ARAF, AREG, AXL, BAD, BRAF, BTC, CAMK2A, CAMK2B, CAMK2D, CAMK2G, CBL, CBLB, CBLC, CCL2, CDK5R1, CDKN1A, CDKN1B, CRK, CRKL, CSF2RB, CSF3R, DAPK1, DDR2, EFNA4, EFNB3, EGF, EGFR, EIF4EBP1, ELK1, EPHA2, EPHA4, EPHB1, EPHB2, EPHB6, ERBB2, ERBB3, ERBB4, EREG, F3, FGFR1, FGFR2, FGFR3, GAB1, GRB2, GRK1, GRK5, GSK3B, HBEGF, HRAS, IFNGR1, IL10RA, IL13RA1, IL2RB, IL2RG, IL4R, IL7R, JUN, KIT, KRAS, LEPR, LEPROT, MAP2K1, MAP2K2, MAP2K4, MAP2K7, MAPK1, MAPK10, MAPK3, MAPK8, MAPK9, MERTK, MET, MST1R, MTOR, MUSK, MYC, MYLK, NCK1, NCK2, NELL1, NRAS, NRG1, NRG2, NRG3, NRG4, NRP1, PAK1, PAK2, PAK3, PAK4, PAK5, PAK6, PDGFRA, PDGFRB, PDGFRL, PDK4, PIK3CA, PIK3CB, PIK3CD, PIK3CG, PIK3R1, PIK3R2, PIK3R3, PIK3R5, PKN1, PLCG1, PLCG2, PRKCA, PRKCB, PRKCG, PTK2, PTK7, RAF1, ROR1, RPS6KB1, RPS6KB2, SHC1, SHC2, SHC3, SHC4, SLTM, SOS1, SOS2, SRC, STAT5A, STAT5B, TEK, TGFA, TIE1

Column: 41467_2019_14036_MOESM5_ESM.xls-Sheet1-Supplementary_Data_2_The_differential_expressed_RTK_genes_between_LN229_and_LN229R
Caption: According to our previous work33,34, we established TMZ-resistant GBM cells named LN**2**  Supplementary Data 2
Genes (47): AKT2, AXL, CAMK2G, CBL, CBLB, CDKN1B, CSF2RA, EFNA4, EGFR, EPHA2, EPHA4, EPHB2, EPHB6, F3, FGFR1, GRK5, GSK3B, HBEGF, HRAS, IFNGR1, IL2RB, IL4R, IL7R, JUN, MAP2K1, MAP2K4, MAPK8, MERTK, MET, MST1R, MTOR, MYC, MYLK, NRG1, NRG2, NRP1, PDGFRB, PDGFRL, PIK3R3, PLCG2, PRKCA, ROR1, SOS1, SOS2, SRC, STAT5B, TIE1
